Source: Rummagene, which extracts columns of genes from supplementary tables. Genes are given as human symbols even where the study used another organism, and not in the table's order.

Genes (14): CD27, CD28, CD40, CD40LG, CD48, CD70, CD80, CD86, CXCL12, CXCR4, ENTPD1, ICOS, ICOSLG, IL2RA
Column: fcell-09-744992.nxml--Immunostimulators
Caption: infiltrating levels of B cells, CD8+ T cells, macrophages, neutrophils and dendritic cells (Figure **3**)  The correlation analysis between RETSAT and the expressions of immunoinhibitors in SKCM validated by TIMER databaseADORA2ABTLACD160CD244CD96CSF1RHAVCR2IDO1IL10KDRLAG3LGALS9PDCD1PDCD1LG2TIGIT

Genes (15): KLRC1, KLRK1, LTA, MICB, NT5E, STING1, TMIGD2, TNFRSF13B, TNFRSF13C, TNFRSF17, TNFRSF18, TNFRSF4, TNFRSF8, TNFRSF9, TNFSF14
Column: fcell-09-744992.nxml--Immunostimulators_1

Genes (15): ADORA2A, BTLA, CD160, CD244, CD96, CSF1R, HAVCR2, IDO1, IL10, KDR, LAG3, LGALS9, PDCD1, PDCD1LG2, TIGIT
Column: fcell-09-744992.nxml--Immunoinhibitors

Paper: PMC8601408
